Paper: PMC13695281 (part 1 of 2)
Gene lists read by software from the paper's tables and supplementary files (Rummagene). Names were converted to human gene symbols, whatever the organism studied; row order is not kept.

Column: 13046_2026_3854_MOESM3_ESM.xlsx-VCaP_ERGi_PEA-Enriched_genes_in_VCaP_based_on_the_differentially_lower_abundant_proteins_after_ERG_inhibition_n_1164_proteins
Genes (1158): NDUFAF3 PDS5B SRSF7 PMPCA GNB1 TNC WDR36 SGF29 EPCAM MYO1C NFIB P4HB CSTF3 MTHFD1 ADI1 PPIH RIT1 PDCD11 PDZD8 PWP2 RING1 DDX42 ECE1 PLPP1 NDUFS2 SNRPD3 SERPINH1 ZNF664 FOXA1 NUDT21 WDR3 MFAP1 CDC73 SIL1 MRPL20 TDRKH TMEM43 TMEM214 ATP5PO DDX23 ARHGDIB ATP1B1 ADGRG4 CENPV BKGD CHAMP1 PUS7 ICMT TIMCC RNPS1 POLR2J RRP1B TCERG1 UQCRC2 NGDN MRPL14 MPHOSPH10 NDUFB7 EDIL3 RSL24D1 RBMXL1 PYCR1 ACIN1 ASXL1 ITPR1 PITRM1 LSM3 NDUFS1 MICOS13 RFC3 ALDH6A1 AARS2 CDH1 TMX3 NONO CASK H4C1 HSPA4L MTA1 ISOC2 YARS2 ZMYND8 LCLAT1 RPS4X RBM15 THOC1 PKP1 TCOF1 CRISP3 FNDC1 ITGB4 ECI1 MLEC HNRNPH2 NUCLEOLIN MRPS7 CRYZ AP2M1 SMC1A MCAT SRRM2 RAB8B WDR18 CMC2 POF1B TOP2B NUP58 UBXN4 DAP3 THRAP3 MRPL9 SMARCA5 RBM42 TOMM6 GOSR1 KCTD12 HTATSF1 CDKN2AIP PRPF4 MECP2 TMEM123 MRPS17 MORF4L1 PRDX5 DDX27 SMARCC2 ATP5F1D NUSAP1 H1-2 MARCHF5 UTP18 SF3A1 FKBP8 TNPO1 HACL1 NADSYN1 MTCH2 IDH3G RCC2 APOC1 EPB41L2 ATP5MF MRPL50 SMIM11 BMS1 C5orf24 ACO2 RPS5 PELP1 MRPL37 CPD NLE1 CDC5L SEC61G RPRD1A ATP5PB HNRNPA1 APMAP PPP2R5E PPP1CB GDAP1 HK1 NDUFC2 PDIA4 CCT4 PPIL1 EPS15 H1-4 FAHD1 SF3A3 SRSF11 MYBBP1A MT-ATP8 CIRBP MATR3 RTCB CRNKL1 PAXX POLR2C SYTL1 SCRIB LMAN2 SUN2 TOP1 NIPBL RPL18 NAA40 ERLIN2 EIF2B2 CACNA1I WDR5 RSRC2 CGN AR FUBP1 CKMT1A TARDBP USP7 CHRAC1 HCFC1 ANAPC4 SNRPA CNPY2 MRPS27 GTF2I NIFK PTPN2 NIF3L1 TPRKB GNL3 TEX10 HSPD1 ALYREF NDUFB10 ACSL5 DNAJC10 HMGCL ASPH HINT2 OCLN RNF123 EXD2 MRPS6 ZNF326 GLB1 KTN1 HNRNPC SRSF1 RBM12 RBM3 FBLN1 LAMP2 PRPF6 GATAD2B NUP107 EIF3D RBM12B ALKBH5 HNRNPDL TASOR POFUT1 VPS13A RPN2 AGL TOMM20 VDAC2 NDUFS7 TSFM CYFIP1 SMARCA2 MED30 PDIA6 SERPINF1 NUP54 MAOA NIPSNAP2 PNPT1 STT3A CSNK2B INTS11 ING1 ACSS1 PHF6 SNRNP70 TDRD1 SLC25A10 PTBP3 LAMTOR5 ITGB1 CLASRP MRPS34 ATP5PD SNRNP27 SRSF3 CCT5 LUC7L3 VARS1 CAD STRN DDX47 SCO1 DHRS4 FAS TOMM22 PCNA BSG MRPL41 STEAP2 MRPL39 AATF HSPA13 DDX17 MANF ZNF385B UPF2 TIMM44 PRPF31 MRPL30 CYB5A PSMB8 GAA PAXBP1 DDX3X ILKAP MRPL57 DNAJC11 NOLC1 ADAR NARS2 COQ9 DHCR7 USP47 SRSF6 PHF2 VIRMA GNAS H1-0 AK3 CTBP1 RRP12 PRXL2A SARNP RPL35 BCAT2 NOP2 CTNNB1 RPS3A HNRNPR NSUN2 RRS1 MRPL2 ATP5IF1 CPSF7 ARL8A PRKDC MRPS25 NADK2 SUCLG2 ACAD9 FTSJ3 SLC4A7 PUM3 MRPL11 ELAVL1 TTC19 NDUFAB1 CYB5B SMCHD1 IVD ATP5MG AAGAB BCKDHB FTH1 NKIRAS2 NYNRIN SPON2 TIMM9 HNRNPLL ATP5F1A SYNE1 U2SURP TUFM SYNCRIP ZMPSTE24 U2AF1 VDAC1 EBNA1BP2 SMARCA4 MRPL47 AQR HEXA HADH MRPL24 TMPRSS2 TMEM258 PROCR ERC2 MT-ATP6 ARGLU1 RAP1B RPS6 ATP2B1 SMC3 GNG12 LBR FBP1 PCBP2 FLOT1 SNRPC TOP2A PCYOX1L LRPPRC RDH11 YTHDF2 SNRPB FUS SUPT6H CD276 TMCO1 LETM1 SFXN1 DEK TIA1 NAT10 GULP1 TIMM8B SRRT CLN6 CD81 SYNJ2BP TFAM RAB10 SLC12A5 NUCB1 PNN NUBPL GPX8 ARHGEF1 DDX39B EMG1 HSPE1 ATP1A1 MPO ADD3 HP1BP3 ATP1B3 MACROH2A1 USP39 TIMM13 ACTR10 NDUFA7 HNRNPAB OCIAD2 CPSF3 TMPO STAG2 LAMTOR1 TMED7 NDUFB6 CLPX CST2 IAH1 PTK7 FAM78B HDAC2 TMT1A ACTL6A OXCT1 CNOT1 CWC15 NDUFB11 MCM4 DDOST NOL11 NDUFS4 HADHA HYOU1 CISD1 HNRNPD GLUL MBD1 NUP160 AGO2 SNRNP40 NOP56 SGSH SMARCE1 HNRNPL KIF21B BDH1 FLOT2 SDHC SAMM50 MED1 WDR46 DCXR HNRNPUL1 PARP1 XPO1 SAP30BP ELAC2 CSNK2A1 TMED4 HMGN1 TMEM201 DKC1 HNRNPM NFS1 SART3 ADH5 QSOX2 ARL8B SRRM1 NFYC FAF2 MRPL40 FSCN1 SNRPB2 DDX39A PSPC1 RPS27L H3-3A SRP9 TRMT112 PRKAR1A FAM120A DDX18 ALDH5A1 CAPG PHLDB2 THBS1 CDK13 AHCTF1 PAF1 LMAN1 HIBCH RHOT2 BRD4 CELF1 ATP5PF ECHDC3 LGALS8 RPS17 PUM2 SMARCC1 LRATD2 IDH3B PDHB RPRD2 RSL1D1 RPF2 DYNLL1 SMARCB1 WDR77 OS9 CPSF1 IQGAP2 SART1 ACAD8 PLAA UBTF NOP58 XRCC5 EPN1 THNSL1 RBMX HADHB SYMPK SUPV3L1 FYTTD1 YME1L1 HDGFL3 HNRNPA3 RBM8A DDX54 CSTF1 DDX6 ERH IMPDH2 CBR4 KRT28 HBA1 SSRP1 NDUFB3 COA7 ZBTB7B BANF1 DLST DIABLO MRPL49 SNRPD1 CSTF2 SF3B3 KRT36 MTOR MRPS11 CHD4 MRPL19 DDX21 GTPBP4 NOP16 IWS1 STXBP1 LONP1 INTS12 IKBIP PRPF19 EFTUD2 SF3B4 ZNF740 CPSF6 MRPS30 KLK3 VKORC1 RIDA RPS6KA5 GANAB RUVBL1 DMAC2L GTF3C3 RPL3 PRKRA TAP1 DCAKD MRRF MCM6 NUP88 NIPSNAP3A MRPL53 FIP1L1 SMARCD2 NHP2 GSTM1 HMGA1 SARM1 TSPAN14 SRP14 RAD50 TM9SF3 MRPL22 THOC3 PRPF40A DAZAP1 NFXL1 APOOL NDUFA10 NUDT16L1 PC POGLUT3 MRPL48 LMNB1 GUSB NME3 SDHB MRPL27 TMED9 CIB1 STT3B EHMT2 RBFOX3 ISYNA1 RCL1 NFIC NDE1 USP48 LSM5 DNTTIP2 NDUFV2 MRPL58 PDE4DIP PPP2R5C SAFB CTNNBL1 OGDH PDIA3 EIF4A3 NIPSNAP1 ANP32E GLUD1 MYEF2 PPIG H2BC21 ERGIC1 RBM10 CCT6A ACP3 F3 RFC2 SNRPD2 LSM7 SLC35B2 UQCC1 AGK EIF4E2 H1-3 SRSF9 S100A14 RASEF OXR1 H2AZ2 H1-10 RPRD1B HSD17B8 CCAR1 ALG2 RCC1 CCDC47 COX7A2 MRPS26 PCBP1 RBM39 GNS ZNF638 EWSR1 NUP50 DPM1 DYNLL2 NDUFA8 SOAT1 API5 ITPR3 CCNK NDUFS5 CRAT AIMP2 CWC22 SLIRP TXNDC12 APOA1 TRAP1 C8orf82 SMU1 FAM91A1 CDK2AP2 MAVS MRPL17 VKORC1L1 RPL23 ATP1A3 NDUFB1 H2BC26 TRA2A PYCR2 SF3B1 NOC2L HNRNPH3 UTP11 PIGU TXNDC5 STRBP NELFCD NCSTN NUMA1 SF3B2 MEN1 WARS1 FKBP5 TMED10 RBBP4 RPL12 DHX9 NOMO2 KHDRBS1 MTFR1L SLC25A5 DHRS13 KHSRP RPN1 PCCB HDLBP IFIT2 EIF2AK2 DDX31 YTHDC1 NCOA5 ACAT1 DPM3 NDUFA13 SLC25A4 FKBP11 PES1 LAS1L CBX8 RPL5 CYB5R3 RBM14 SNW1 WDR33 PDCD4 PTPN23 NDUFA2 DLAT TOMM70 RPL24 VTN CEBPZ ARF6 SPTAN1 PLCH1 ATP5ME MMUT PAM16 BUB3 MDFIC RPS28 GALNT3 HDAC1 PSIP1 ALDH18A1 PDHA1 MRPL34 DDX46 SEPHS1 ATP2A2 PCYOX1 MYO19 TMEM205 SMC4 HLA-C SUGP2 ADAM8 TRIAP1 CHID1 ADNP CREB1 SNRNP200 SUCLG1 VGF RBM47 ZFR FKBP2 ZNRD2 ZC3H14 SPCS1 SAFB2 RBM28 HTRA2 HSP90B1 TMEM106B PHB2 DDX52 NPM1 PDIA5 MED23 L2HGDH ILF3 XRCC6 MTDH HNRNPF CDH3 ACADM HOXB13 SRSF5 SCAF11 RALY WBP11 LSM12 POLR2G SNRPE RPP30 MED24 YY1 SHPRH RFC1 PBDC1 PDHX ZCCHC8 UQCC2 IARS2 APOD BRD7 PMPCB TPP1 SNRPA1 MAL2 AGRN DHODH COL10A1 AHSG GNB2 ECI2 NDUFS8 TMEM65 HNRNPUL2 GGH NUP133 HUWE1 MRPL4 SEC61B HNRNPH1 MARF1 COX7C MRPL45 BOP1 LEMD2 CBX5 H2BC12L SUPT16H MRPL21 SOD2 SUPT5H SEC11A HSP90AA1 MCM2 RBM17 THOC7 PPHLN1 RFC4 SI NDUFV1 FAHD2A POGZ GLRX5 MTARC1 ATPAF1 WDR82 CBX1 H2AC21 C4BPA HIC2 STOML2 PERP ALDH7A1 MOGS MACROH2A2 GNAQ COIL SEC63 SDHA TMEM192 PABPN1 SYNE2 ZC3H18 NUBP2 SCAF4 UTP14A VWA8 DNPH1 DDX1 EPHX2 GAR1 HDHD5 MRPL33 CHCHD1 LENG8 GLYATL1 U2AF2 DDX55 THYN1 NOC4L RFC5 IARS1 HEXB COLGALT1 IRF2BP1 SLC25A3 PDCD6 COG2 SDC1 MRPS31 RBM26 SUCLA2 PPP4R3A RSU1 PTCD3 TCEA3 TPP2 COA6 CSE1L CCAR2 LRRC37A HNRNPA0 MED4 MCM7 NOL9 CREG1 DPP7 NDUFAF4 DES BAZ1B MAGOH HSPA9 FBL PLA2G7 HNRNPK HLA-DRA SRBD1 NDUFS3 VPS13C BAG5 CHMP3 DDX51 ARMC1 NDUFB9 MRPS2 H2AC25 PUF60 RBM25 PPIB BCLAF1 OSTC WDR43 MRPL1 ARG2 XRN2 FUBP3 MTIF2 NPTN BRIX1 MRPS15 H3-7 KRAS PM20D2 KDM1A CHDH ACSL3 SLC12A2 OGT CHGA WDR75 EZH2 SON RALA SSR1 NDUFA9 ATP5MK SAP18 RAB7A ADSS2 HSD17B12 NMD3 SUMO1 EPS8L2 GOLM1 SDR39U1 FDPS TM7SF2 KIAA2013 DSG2 MMS19 SRSF2 OCIAD1 CPT2 CANX DCAF13 KIF4A RPS15A BCKDHA LYAR RACK1 TRA2B SFPQ MPHOSPH8 FUCA2 NFU1 GCSH M6PR PPP1CC ILF2 SMNDC1 HNRNPU PTRH2 NUP155 CISD2 TP53BP1 INTS3 SSR4 MKI67 PUS1 SLC25A11 C2 TMED2 NUDT8 CBX3 HMGB2 ALDH1B1 NDUFA6 SNRPG SDF2L1 XPO7 NDUFA5 KHDRBS3 RPL7L1 CSNK1A1 HDGFL2 HSD17B10 BRD1 BCAM RAD21 MRPS35 HMGB1 PBRM1 PHB1 NLN POLR2L SPTBN1 RNASET2 LIG3 MRPL12 VRK3 HSPA5 LAP3 SWAP70 SF3B5 PTBP1 F13A1 APOO RPS16 SSBP1 ABCC4 NSUN5 PPIF HSD17B11 MPDU1 GADD45GIP1 IMP3 TOR1A MDH2 DDX5 SNU13 NUP93 COX20 SIN3A HNRNPA2B1 THOC2 ABCB7 BYSL THOC6 GNAI1 NDUFS6 MRPL18 MPC2 NUP85 RBM4 NUMB MRPL15 GTF3C4 CHCHD3 ERP29 RSF1 MUC1 PRDX3 ATP5F1C HBB TMOD3 RAE1 SPOCK1 MTX2 ACSM3 EPN3 SF3B6 RBM22 ASB9 RRAGC RPS8 C1QBP GM2A TSPAN3 MMAB MRPL13 LMNB2 FOXK1 H2AC18 CALR PECR SAMD9 PPP1CA ATP5F1B ATP2A3 DHX15 MDC1 TAF15 HEATR1 ACOT1 NR1I3 NOL10 SLC25A1 ARID1A

Column: 13046_2026_3854_MOESM3_ESM.xlsx-DU145_ERGi_PEA-Enriched_genes_from_MSiDB_in_DU145_based_on_the_differentially_lower_abundant_proteins_after_ERG_inhibition_n_1549_proteins
Genes (1537): LYAR AIMP1 IDH3B ZNF207 NAA25 FECH LMNB1 SLC7A5 MBD2 SLC16A1 BACC1 BRD4 PREB NDUFA10 PSMD6 MBNL1 PTGES RAB5B DHRS7B CLPB DIABLO RNPC3 RDH14 RBM12B ANAPC4 MARCHF5 NCBP2 SRRM1 CBX3 BRIX1 DDOST DBT SPCS3 GNL3 MT-CO2 STX7 MYDGF VAT1 TOMM5 SLC25A13 NPEPL1 FLOT2 TXNDC5 EPB41 AKAP8 RPN2 ROMO1 HSD17B4 MGST1 LIG3 ASNS TMOD3 RSL1D1 MCCC2 MACROH2A1 CDH3 UQCC2 CPVL EIF2AK2 THOC2 NFYC SART1 SDF2L1 ILF2 SCO1 SLC4A7 SLC4A1 NUP37 SRSF3 TMCO1 DDX27 INTS12 RAD50 EWSR1 MRPS2 DDB1 SQSTM1 POLDIP2 RPA1 CD2BP2 TIMM10 COX7C RTN4 SORBS1 ATP5MJ ADGRG4 CRKL NUMB PDCD4 PPOX HNRNPU PLCH1 HSDL1 CIAO2B EIF4A2 DEK MYL9 TUSC3 FKBP5 VKORC1L1 FOXRED1 VKORC1 VARS2 CPSF6 BCKDHA SNW1 EPB41L2 TMPO NUP214 RALA LRPAP1 AR PPIH LMAN2 DDX46 XRN2 PYCR3 GRSF1 OXCT1 DSC2 GAR1 SUMF2 SHPK DNAJC13 CSNK1A1 B4GALT1 HADH FDPS UTP4 HLA-C NIPSNAP3A RPL13A RBMX GNAI1 ETHE1 SUPV3L1 MYO1B UBE2Z CORO1C MGAT2 AP2A2 THRAP3 RAP1B CAMK2D TRMT61A TSR1 GLG1 BAZ1B CPSF7 TMED4 CPD HMGB2 ATL3 SNRPG SARNP FIS1 USP39 RPP30 GSTK1 NCSTN ACTA1 CHGA POLG2 GNB2 RFC3 LAMP2 NIPSNAP1 RPL23 IMP3 MRPL22 DMAC2L RCL1 RAB8A PTK7 HTATSF1 TMED2 LMNB2 PYCR1 MYH9 STT3B PHB2 MCU SHMT2 GHITM KPNA4 RANBP10 CELF1 PES1 CDK13 REEP5 MRPL40 ATP5IF1 ACAD8 STX5 MCAT TIMM9 TPX2 TUBGCP2 CCDC71L SLC25A24 THOC3 TMEM205 COA7 RPP14 NDUFS7 ENPP4 OXR1 RIGI TOX4 NUMA1 ARGLU1 SF3B3 REXO4 CYCS TOP1 SMARCC2 MED24 PTCD1 TIMM17B CAMK2G SNRPD1 CBX5 CKAP4 TRA2A PTBP1 MRPS18B KRT7 ACIN1 EPHX1 HNRNPH1 HYPK ALDH9A1 SNRPA1 CTNNBL1 MTA1 HCFC1 KRT80 TOMM6 ASPH APMAP HDGFL2 ATP1B1 RPL10A HTRA2 SMU1 ARL8B H2BC21 NIT2 NCOA5 TM9SF2 ADPGK ACSL3 WDR82 SURF6 ATP5PD RPA3 NOL10 SLC25A3 AGL FLNB PHIP RPRD2 PLOD3 TRIM28 GUSB PRPF31 TIMM44 TPR FUBP1 ZNF326 EIF1AY ALDH2 RPS21 KRT19 NIPSNAP2 SLC2A1 NIBAN1 MRPS7 GNAS NUP88 LMAN2L GFM1 UBE2I SLIRP MPHOSPH8 ATP5PO MTCH1 SF3A1 POLD1 SACM1L RPL12 EIF4A3 PBXIP1 FKBP3 AMBP DSP SPTAN1 EMD ATP5PF CLNS1A SARS2 HNRNPA2B1 DDX56 FAM3C CDIPT AHSG ALG2 PLP2 SLC25A19 HPX VIM NFS1 SPEN SART3 ILF3 DHCR7 TKT C1orf35 PSPC1 LETM1 MEAK7 HSPE1 CCT3 DDX17 TMED1 STIM1 SEC23IP STIP1 HSDL2 PEA15 FAM120A TNFAIP2 SDHA PYGL CD46 RAB6A ALYREF COXFA4L3 RCN1 CHST9 EPN3 COX6B1 DPP7 PIGS EXOSC10 MYL1 PRKCA DAP3 ALG1 PTP4A1 PLAA ACTR2 MRPL16 ALDH7A1 RER1 ZC3HAV1 RPS15A COX7A2 RPL3 IDH2 SERPINH1 WARS1 COPS8 ATP2A2 HACL2 RRS1 GNG12 PSMC4 RPL6 HNRNPUL2 CPSF3 SUSD2 KRT14 PC KRR1 DNAJC8 MFAP1 PPP4R2 MRPL50 FAM177A1 TRA2B USP7 CSTF3 TCEA1 CCT6A CAV1 CIRBP GTF2I RPL32 CRTAP DYNLL2 VDAC2 RNMT LRPPRC EIF2S3 SLC25A22 SLC25A4 SMS HADHA TOP2A UBAC2 RRP1B GADD45GIP1 PSMB2 CDK11A FBLN1 SYNGR2 CALU CHTOP AP1B1 NOC3L SMARCA5 SLC3A2 COPS6 TALDO1 RAB11B AAAS SUN2 SOD2 DHRS4 TIMCC MYBBP1A PPM1G DLAT TMED10 EMC1 ELOVL5 RRBP1 TACO1 PPP1CC GSTZ1 FGF2 ERLIN2 TST MCM2 ACOT1 SMCHD1 OXLD1 FKBP10 SYNCRIP PSAP WRNIP1 SRRT RIOX1 UHRF1 ACAD9 SSR4 ERMP1 PPIB DHX30 PYGB GSR FXN BPNT2 GNB1 SRBD1 SYTL5 EMC2 ECHS1 NSDHL SUCLG1 H1-0 PSMA1 CCDC47 VAPB AHCYL1 RBM28 HMGA1 EBNA1BP2 MYL12B DYNLL1 RNPS1 ERH TSFM KRI1 ARID2 POR THEM4 RPL21 MYH10 POLR2L SLTM MTCH2 BCAP31 SF3A2 TECR VCP CDC5L NDUFV1 GLYR1 IRF2BPL NPC1 SLC12A6 SP3 SRCAP DBN1 APLP2 RAB31 PDCD11 CORO1B RTCB LAMTOR3 SNRNP70 TRAP1 HAUS7 NOMO2 H2BC12L COA4 LAS1L PRXL2A KHDRBS3 PDS5A NELFB NANS ALDH1A2 HK1 SRSF7 CTNNB1 MYOT UTRN MRPS31 RBBP7 ATAD3A SLC25A11 TMEM106B SLC16A3 DDX39B STXBP3 FBL RDH11 MRPL45 CSTF1 ACTB GSTM1 AK2 NLE1 MFF CISD1 HNRNPA0 AGRN TNFRSF10B LONP1 JUP ARFGAP3 CDK4 BANF1 MATR3 CHD4 EEA1 PDE4DIP TPP1 ISOC2 ENY2 ARG2 TOMM7 MPHOSPH10 MIA3 DDX50 AGPAT1 ACADVL MRPL4 TRMT112 PAXBP1 PPP4R3A YLPM1 BCAM EMG1 GTPBP4 DLD BAZ1A UBE4A VPS45 TSPY4 ABCD3 RBM4 PSMD3 COXFA4 MMAB MRPL9 SAMM50 SLC25A5 TOMM70 HNRNPK ANXA2 MAGOH VWA8 ISCU CTNNA1 VPS35 TMEM43 SRSF9 SUPT5H TSPO HIBADH ACSL4 RPS20 LUC7L2 LMNA RANGAP1 PDCD6 PDS5B RALY RBM14 SRSF11 NUDT19 SON CPOX SNRPB APEX1 SFXN1 SERPINA3 PCF11 MRPS30 EIF3B WDR26 RING1 RPRD1B CSNK2A1 PPP2R5D CHRAC1 PFKL ACAT1 ARF6 FADS2 TCP1 PCMT1 CNP RAB21 FYTTD1 SRSF6 NNT WASF2 NUP155 EIF2S2 OGDH HSPD1 TMEM256 OCIAD1 H1-3 ATP1B3 RAD21 NARS1 CTSZ IRF9 CBX8 SPTBN1 ARHGEF7 GPD2 SOAT1 ATP1A3 NPM3 BCL2L13 SEC11C AP3D1 NCEH1 GATAD2A ATP5MF OCIAD2 LIMA1 NDUFB1 MRPS23 BSG HMGCL HNRNPA1 SUGP2 EIF3J DDRGK1 PHF6 SLC1A3 PCK2 RO60 PDHX UQCC1 KRT79 GSS NUCB1 PRRC2A RTN3 NKIRAS2 ZC3H18 COX6C XRCC5 FAH HSD17B10 RPS17 ECH1 NUP210 CLINT1 RBM17 ABHD10 ACOT9 UQCRC2 ATP6V1B2 MGST3 MRPL19 U2AF2 NHP2 FAF2 PRKCI FH PON2 AHNAK2 HDHD5 SSR1 RAB34 YY1 SRP9 RAE1 CREB1 L2HGDH UQCRB MRPS26 COX20 AIMP2 PPP1CA RPL10 SSB PAXX H2AZ2 TMX1 LPCAT1 NUP62 QSOX2 API5 MYOF RHOG SPTLC1 ACO2 ACTN1 DOP1B RRP1 METTL3 TRMT6 LGALS1 SLC35A4 THYN1 RBM15 COA6 GDAP1 H3-3A C1QBP AGPAT5 MRPS18A TMEM11 ACSF2 KRT13 CYFIP1 SF1 MAOA TRIP12 LIN7C SLC4A4 ATP1A1 HEATR1 ICAM1 MCM5 MORF4L1 RAB3B MAVS AP2S1 PRPF40A VAPA MDC1 PURA MDFIC HK2 MRPS34 RPS3A TCEAL5 SEC22B SSBP1 CAPZB NADK2 SFXN3 CUTA CSMD2 MRPL27 CEBPZ EXOSC5 ATP5ME NUP160 CLTC SCAMP2 YTHDC1 FKBP8 GRN PRDX5 DSG2 CFB RPL7L1 ATP5F1D NDUFA6 THOC7 LACTB2 ABCB7 DECR1 B2M EPHX2 ZNF512B NELFA HLA-A AP2A1 UQCRH TCOF1 NDUFA8 MYOM2 SGSH ETFA EMC7 F11R NDUFS1 TCERG1 TARS2 WDR75 MYEF2 H1-4 PNPLA6 PSIP1 SDF4 CHP1 DLST CRIP2 SEC61A1 RPS24 MRPS9 TAF15 IGF2R PALM2AKAP2 CLU SAP18 LCN2 DNAJC10 NDUFA7 NPM1 NARS2 WDHD1 M6PR RFC2 PNN PDP1 SUCLG2 RBM42 CYC1 SNRPF SACK1A RCN2 HM13 MRPS35 COQ6 ATP5PB RSU1 CAPNS1 NIT1 PNPT1 DHCR24 ARPC5 NDUFAB1 MDH2 MRPL11 AIFM1 NDUFB10 CSTF2 ALDH18A1 TRMT10C LBR PLSCR3 RPL22L1 STX18 TOR1AIP2 PGRMC2 PSMA5 TNPO1 CYB5R3 NDUFV2 CYB5R1 TMEM209 HNRNPUL1 ALCAM EIF6 HNRNPA3 PARP1 FLNC CERS2 DLG1 PTPRE OPA1 UQCRQ SMC1A CTSA HNRNPL FLNA PIP4K2C TSEN34 NDUFC2 YBX3 DHX15 NSUN4 CPT1A ECI1 MRPS17 MICU1 CNPY2 NENF GLUD1 NIF3L1 HNRNPR EIF4G2 SF3A3 MELTF UQCC3 HYOU1 AHNAK PALM CAPZA2 MTIF2 TEX10 TPBG NPTN CDC73 PFKM EBP RPN1 UBTF MBOAT7 NOP14 COMMD4 TEX264 CLTB NDUFS6 PLD3 SF3B1 HSP90B1 EIF3H COX5B HINT2 SCAF11 NFIC FAHD2A VAMP8 SRP54 TXNRD1 SNRNP27 KRT17 TIMM23 TMED9 TGM4 YARS2 KIDINS220 SUMO1 AP2M1 RBM22 COPE CNN1 AP2B1 TSLIG3B MRPL12 FTH1 DCAKD PRDX3 FNDC1 HNRNPAB VPS13C COX5A SAAL1 SAFB RMDN1 NOP56 BCKDHB PUF60 NOC4L COX7A2L SF3B2 RHOA ABHD11 FAM186B SNRPA H2AC18 LANCL1 NDUFAF2 ZC3H14 NSF SAFB2 HSPA5 SHPRH PRKCSH EIF4E LSM4 NELFCD NOL11 ZCCHC8 MRPS22 SF3B4 CTSL RPL18A GOLT1B SSRP1 GRPEL1 SGPL1 XRCC6 ATP5MG PTPA CANX HNRNPD EIF2B3 RPL5 TARDBP PELP1 RPL9 NDUFAF4 HSD17B11 ARPC3 NDUFB5 LYN RPL4 PDIA3 DNAJC11 PITRM1 CD63 PRPSAP2 DDX6 SRP68 GRHPR MRPL21 PTGR1 SEC61B BAG2 PRKAR1A HNRNPDL EIF2B2 AGPS CST3 EHMT2 RPUSD2 TJP2 FASTKD4 MRTO4 HMOX2 TOR1A NDUFS8 UTP25 ATP5MK SEC24C SPINT2 RPRD1A AFAP1 OSBP HADHB EIF5B MTDH HLA-DRB1 HMOX1 FUS SNRPD2 ALDH4A1 RPL36 CYB5B WDR70 CALR NDUFB9 PDF CCAR2 SDAD1 MTPAP PSMD13 RBM15B PLEC WDR5 FLOT1 PRC1 ZFPL1 NUDT2 NUCB2 RAB8B ATP2A3 PPIC ATL1 NDUFB3 ABCC4 ME2 PRPF19 MYO1C NPC2 KRAS PDHB THEM6 PMPCA RBM12 NUP107 IQGAP1 GLS MTX2 FNBP1L DDX21 NT5E BMS1 TASOR H4C1 NDUFA2 DHRS7 SEC23A PAF1 SNRPC PUM3 HLA-B HUWE1 UQCRFS1 RPL26 RBBP4 EGFR HSPA9 SNU13 PVR GNS ADD1 NOLC1 SCFD1 HEXA LSM8 DAZAP1 SMARCC1 P4HB MTHFD2 RBM10 MYOM1 ERGIC1 UPP1 TXNDC12 SCRIB MPHOSPH6 ITGA2 COX4I1 ATP2B1 DST LRRC59 PBRM1 TIA1 RAB18 SURF4 PLA2G2A RPL23A NDUFA13 ATL2 FIP1L1 SERINC1 TSLIG3A SUB1 CBX1 TMEM109 SCAMP3 CRAT ZBTB7B NONO PRPF8 HSD17B12 LMAN1 CUL4B MARF1 TMED5 SF3B6 SUCLA2 CHCHD3 GORASP2 U2SURP TM9SF4 MT-ATP8 NUP98 SNRNP200 MINPP1 FTSJ3 CAT PTGES2 LAMP1 VDAC1 NSA2 SLC1A5 SNRPD3 ERLIN1 SRSF1 SNTB2 HLA-DRA UTP14A CASK TOR1AIP1 TXNRD2 BCL2L1 KCTD12 NUDT21 PRDX4 ERP29 LSM3 PAM16 PRKDC CTSB PI4K2A PHC2 OSBPL8 CLPX FAHD1 ARPIN ETFB MRPL17 BCAP29 NRAS POLRMT ACP2 FBP1 NDUFB6 DDX1 RAB1B SET PHF5A RRP15 HDGF TFAM RBBP5 AQR CMAS HNRNPF TMX3 POLR2I BTF3 DDX39A MACROH2A2 SQOR GOLM1 FERMT2 NDC1 PGAM5 CTNND1 SLC25A1 HNRNPH2 RAB14 SGTA NUP85 PTPN1 CLGN TOP2B TP53BP1 CA3 CLPP HP1BP3 DDX42 LMF2 TAPBP CS HMGB1 DKC1 SEC63 ELOC SPIN1 ARL6IP5 CD44 PPIG PDIA4 KRT18 IVD ALDH3B1 PIGK NAT10 RAB1A MRPL49 KHSRP PWP2 NLN THOC1 H3-7 NOP58 GANAB POLR2A ATP5F1B ATP5F1C MANF RPL18 FAM78B ATP5F1A PAIP1 RBM8A ITGA3 LAMC1 TIMM50 ZNF638 OASL RHOT2 TUFM EXOSC4 TMUB1 ERBIN MYL6 AK3 NDUFB8 STX4 MKI67 LMO7 AGK SPCS1 IARS1 TMEM230 SNRPB2 H1-2 ALDH1B1 COPB2 PDLIM7 SRRM2 HEBP2 SMC3 PPA2 CD9 HDGFL3 EIF3D CAVIN1 HNRNPM ESYT1 ALDH5A1 CWC15 CRYZ IDH3A FKBP2 RPS28 PHB1 HNRNPC TOMM40 FTL PSMA7 ATP2B4 MRPS27 GOT2 RAB23 NDUFA9 RRP12 NOC2L PDHA1 PTRH2 AP1M1 PECR COLGALT1 SUPT6H ITPR3 SFPQ CIAO1 TDRKH MTHFS STK26 CMC1 RBFOX3 DPM3 MRPS15 MLEC IARS2 TMEM50A MAGT1 PKD1 EDIL3 PPIF TBL1XR1 NELFE NUCLEOLIN CCT5 CHD1L SMC4 CLIP1 HIBCH TOMM22 ECI2 CCAR1 CDKN2A NOP2 PCYOX1 KRT8 SEC11A DARS2 NFU1 SLC25A6 SCP2 NEU1 APP ACSF3 RPL17 PRPF4 CPM SLC35B2 VMA21 S100A10 EIF3C DDX54 ALDH3A2 ACAA1 STOML2 SRSF2 UQCRC1 GPX8 OS9 RBM25 CYB5A ITGB1 NUP133 RANBP3 MRPL55 ESYT2 DCD SRC DDX52 PROCR FUBP3 HDAC2 ACTL6A MTA2 ZMPSTE24 SEC62 PEF1 CDC42 ACTN4 RSL24D1 DHX16 EXOSC1 RAC1 SYNPO GCSH TIAL1 UQCR10 MOGS RRAS2 KTN1 SDHB NDUFA5 AARS2 FDXR CTSD NDUFA3 DDX5 BOP1 TAP2 VDAC3 WDR18 ARHGEF2 RMDN3 MRPS5 PYCR2 IMMT PGRMC1 LDAH LAMTOR1 NUP93 MOB4 CPT2 SNRNP40 WDR43 ERGIC2 CSNK2B CNOT9 MRPL53 POLDIP3 MRPS6 PSMB1 NDUFB11 H2AC21 DDX23 H1-5 P3H1 NIFK RPF2 COG2 RBM39 COMT PDIA6 SUPT16H SRSF5 PSMD14 CAST PCNA DHX9 MAT2B BCAT2 LPP LUC7L3 BYSL MRPS25 MRPL37 ELAC2 MRPL43 NSUN2 CPSF1 U2AF1 OAT MRPS28 IRF2BP1 PABPN1 SEC61G LAP3 ACADM MIX23 EFTUD2 MESD HNRNPH3 KHDRBS1 TMEM214 UGGT1 NCLN MPDU1 POLR2B STT3A CUL5 PMPCB OSTC TOMM20 DDX18 ASXL1 H1-10 DHX38 ERO1A HTATIP2 NAMPT PPP2R5C ADAR TFIP11 METTL1 SLC38A1 GLRX5 NUP58 SREK1 SNRPE STAG2 XPO1 GBA1 TM9SF3 FDX2 RCC1 POFUT1 PRORP DPM1 TMED7 AFG3L2 MCM4 FOXK1 ACBD5 AKAP12 EXOC1 GPAA1

Column: 13046_2026_3854_MOESM3_ESM.xlsx-BPH1_ERGi_PEA-Enriched_genes_from_MSiDB_in_BPH1_based_on_the_differentially_lower_abundant_proteins_after_ERG_inhibition_n_1478_proteins
Genes (1466): UTRN PDIA4 IARS2 EMC8 NOLC1 NDUFS3 U2AF1 MT-CO2 HDGFL2 RCN1 HMGA1 GNB1 NDUFB9 SIGMAR1 UTP6 AP2M1 MRPL9 MYO1B RBM14 SMC3 TMEM214 PUF60 FXYD3 HNRNPF HLA-B TXNDC12 ZNRD2 COL7A1 OGFR DDX52 RCL1 MRPS34 ERGIC2 PHF14 BAZ1A NIFK RAB5A OCIAD2 NUP93 SYMPK GSS EMC7 THYN1 TRAP1 POM121C ATP5MJ CAMKK2 GLS LUC7L2 LMAN2 MRPL55 BCL2L1 FIP1L1 GATAD2A RAP1GDS1 SMARCA1 TOP1 VAMP8 MRPS17 LMNB2 ATP2A2 SLC25A22 SDC4 ATP5PO SLC25A3 ITPR3 SNRNP200 CASK ACAD9 NOL10 IDH3G PODXL SAP18 MRPS5 EPHA2 ECHS1 ERLIN2 NDUFAB1 HADHB MICOS13 MGLL UQCC3 GNL3 PUS1 S100A14 NUP210 SUN2 ZNF687 CD9 TTC19 CLDN1 MTA2 MTHFD1L CTSA UTP4 HARS2 COX5B MKI67 PAM16 CLPTM1 RAB14 SDF4 MACROH2A1 RBBP7 SCRIB FUBP3 SPEN MYO19 THOC2 COQ6 HSD17B4 CTSZ DDX23 MRPL23 RALA RSL1D1 ZFR MCAT PTGES2 SRSF5 RALY NLE1 NDRG1 CTSD MRPL15 SUMO3 REXO4 PGRMC1 ASMTL WDR46 PAXX PRDX4 KRAS PLAA SNU13 DAZAP1 ATL2 EIF4G2 GBA1 L2HGDH PTCD3 HSPD1 BAZ1B TMCO1 MYO1C LGALS1 MBD2 SNW1 HNRNPUL2 WASF2 COL5A3 CBX3 NUDT21 ARHGAP6 EPB41 CAVIN2 PTPN1 AAGAB NIPSNAP3A UBQLN4 NDUFA6 FDX1 DDX56 CNPY2 CPSF6 PPL MRPL58 DYNLL2 HINT2 CRYZ PWP2 CUL3 MARF1 ARL1 TIMM8A BET1L TMX2 PEX11B WDR3 NSF SEL1L TSPAN3 NUP54 SPCS1 SLC7A1 LRWD1 GFM2 CAPZB RTN3 SHPRH ATL3 ATP5MK GNAS GNA13 RAB25 CRTAP TM9SF2 MAGOHB COX20 PXDN TMX1 EMG1 SLC16A1 PML KRT16 ATP1B3 ERGIC1 KRT18 CLIP1 DDX39B SFPQ PRXL2A DCAF13 NDUFB10 OPA1 VMA21 ARL6IP5 FAF2 COMMD4 KRT24 RBMX USP47 DNASE2 PYCR1 NCEH1 TFB1M RCN2 RRP15 BRIX1 CD46 DSP SUCLA2 ACAD10 ACO2 H1-4 CEBPZ MACROD1 CELF1 CTSB SPECC1L SNRNP40 IDI1 SMC4 SGSH B2M TMEM167A PLRG1 GCSH UNG PHB1 TXNIP MPZL2 DIABLO TRAM1 PABPN1 GLG1 ISCU MAVS H3-3A RANGAP1 AGK CTNNB1 SPINT1 CPT1A CTNNBL1 TMED9 KRT5 MRPS7 EXOC1 NDUFA5 ZC3H14 SERPING1 ACTBL2 TST KIF4A CD55 PEX16 FTH1 VKORC1L1 CD59 FASTKD2 MMUT IVD NOP53 DDX47 MAL2 NDUFA13 MRPL40 MCCC1 VTN ETFA SRSF7 LONP1 MRPL43 BCAP31 SSR1 CERS2 BST2 UTP18 ETHE1 EGLN1 DBN1 ACSL3 GTPBP4 SUPT6H SUN1 COXFA4L3 SIPA1 CDK5RAP3 CKMT1A ADAM10 MTCH2 CEBPB SNRNP70 CADM1 MPRIP KIAA0319L ZC3H11A ERP44 SSBP1 RRP9 PLXNA1 GALNT2 UQCC1 SEH1L NUP98 SCO1 ACSM3 HCFC1 EXOSC10 LCLAT1 GLUD1 HYOU1 H2AC18 NFS1 LGALS3BP ESYT2 RSRC2 SURF6 SLC7A5 GRPEL1 HADH MRPL4 GNG12 SLC25A5 NME3 PDHX LRRC59 SSR4 M6PR PDF ATP5F1A LNPEP CSNK2A2 ABCD3 KRT85 SMARCA5 GNAI2 MTX2 ALKBH5 DECR1 STT3A DPAGT1 SF3B1 ELOC RRP12 TUFM HDHD5 BUD31 VPS13C SLC25A10 BTF3 NR2F2 RPF2 LRRC8A IRF9 DHRS4 FKBP10 CAT PSIP1 GOT2 CTSL ATP6V0D1 MACROH2A2 UFL1 PLP2 MPHOSPH8 RHOG RSL24D1 LCN2 MRPS33 MGME1 MLEC TCERG1 RPN1 DDX24 MRPL28 WASHC2C RPS4Y1 LAMP1 ZNF326 OXCT1 MATR3 HNRNPA0 ORMDL3 PAF1 NOP58 DBT SNRPB LBR RIDA IKBIP PHB2 SNRPD2 DIMT1 ADPGK UBAC2 SP100 OLFML1 SRPRA DAGLB AGRN NSUN5 DDOST WDR43 SGPL1 STOM HM13 PLSCR1 LETM1 CYCS THBS1 PCDH1 CDC5L NDUFS6 TRMT10C COLGALT1 TASOR MMP14 TOR1AIP1 RAB1B JUP UQCC2 LMAN1 ACTB SLC44A2 ISOC2 PPIG PFDN5 NOC4L H1-2 TMX3 DDX21 IDH3A MRPS27 LSM4 SIN3A LAMP2 HACD2 FYTTD1 NCK1 CD44 SKIC8 VCAN PHC2 HP1BP3 TOMM6 GLYR1 NDUFB7 CD47 KIAA2013 ENY2 TMPO TIMM9 SPCS3 LEMD2 AHCYL1 PPP6R3 HSD17B7 H1-3 TARS2 PLOD3 VAPA PLOD1 WDR5 CYB561D2 SPTLC1 LRPAP1 ASPH CPSF1 NCBP2 SLC25A25 TXN2 SSR3 RMDN3 ST14 PPP2R5C YES1 RRAS2 PREB GTPBP10 DNAJC10 AQR PKP3 RBBP4 CFAP157 HNRNPA1 CHCHD6 MRPS6 RABEP2 PTK7 PRKCSH MGST1 EXOSC1 ALDH18A1 MRPS16 RAB11B NDUFS1 LMF2 NUP85 POR SMC1A TMEM109 ATP5F1B TACSTD2 NDUFA9 UQCRFS1 LPCAT1 ALDH3A2 RNMT TOR1A NUCB1 VDAC2 PLCH1 UQCRC2 RAB2A COX7A2 FAM3C ADAR RP2 MFAP1 LIMA1 HTRA2 RAB5C TRA2A BAX TPR APOE F3 CDIPT NENF CDC73 IFITM1 PCYOX1 WARS2 HACL1 TEX264 SPTAN1 MIPEP RAD50 MYL1 ACSL4 H2AZ2 ACTN1 AHCTF1 NOC3L SNRPG SEC63 POFUT1 PCF11 SLC25A13 GRSF1 RHOC MRPS2 RTN4 NDUFB1 ZNF706 TOP2B MRPL12 MAGT1 ERAL1 DCXR PYCR2 SCCPDH RCC1 HS2ST1 DDX42 TEAD1 CAVIN1 HLA-F ITGA6 ERMP1 MRPL45 SFXN1 ASNS SLTM MIA2 ACADM MYBBP1A BCAM IKBKE VAPB MARCKSL1 FUS ATP5PD DHX15 MRPL1 MRPL49 DNAJB11 TXNDC5 POLRMT STK38L DPM3 L1CAM MRPL11 VIM CD276 THRAP3 PIGS NUDT2 PDIA3 NUP155 HNRNPDL PNPT1 MED24 PRPF19 ATP5PF EPCAM AK4 UQCRC1 HEATR1 ATP5MG MRPL18 H2BC12L HNRNPU DHCR7 SERPINA3 FUCA2 NDUFAF4 PALM UGDH UBR4 DLST FAHD1 PMPCA MRPS15 DYNC1LI1 RHOT2 MCCC2 MRPS18B GPT2 NDUFC2 AP2B1 OCIAD1 NDUFS2 HSD17B10 CISD2 NOL11 SRPRB SNRPD3 RANBP2 SNAP23 THOC3 NOP56 WDR18 H1-0 ERLEC1 SF3A1 SMARCC2 OSTC TMEM256 NOC2L NGDN KRT84 CBX4 EI24 STRBP UTP14A GANAB ATP5IF1 ZNF512B ZFPL1 EBNA1BP2 APOA1 RAB8A NAT10 HNRNPD POLR2I IDH3B PPA2 STXBP3 SUMO1 SON HMGCL DKC1 SRSF9 SRC COX4I1 SLC1A5 KRT36 KTN1 MRPL19 RAB21 TMBIM6 URB2 RPUSD2 AIFM1 ATP5F1C H2AC25 SEC61B SQOR TIMM13 SRSF3 CHP1 SYNCRIP HSPE1 TECR NSUN4 AAAS SNRNP27 H1-10 LGALS9 SHMT2 CSNK1A1 GNA11 ERP29 MX2 PDHB METTL3 CYB5B CIRBP SRRM1 EGFR DSG2 SPINT2 ALYREF NFU1 P4HB MGST3 DHRS7 DDB2 SNRPE H1-1 ACSF2 CYFIP1 NDUFB11 GPAA1 LMNA SNRPD1 NDUFA7 AFG3L2 TADA2B TAF10 MDH2 INF2 CD151 KRT79 PSPC1 PNN PLBD2 HSDL2 YARS2 PLEC SYNJ2BP BASP1 HNRNPH2 DLD PGRMC2 APOL2 LAMA5 MT-ATP8 FECH YLPM1 ALDH1A2 MRPL22 CYB5R3 PIGK PPHLN1 LRPPRC HNRNPC PCID2 CTNND1 UTP25 NUP50 UBXN4 H2AC21 NCSTN SUGP2 CS ALG1 MBD1 LSM2 COA7 PI4K2A CHGA RAB8B NRAS BCKDHA PRPF8 ASCC2 EMD NUP205 PCK2 COQ9 PKP2 DDX18 TNFAIP2 SFXN3 LYN PTGES MRPS18A TIMM44 MESD CD109 SART1 REEP5 CMTM7 PELP1 TRMT112 CLDN7 SNRPA TARDBP MIDEAS SLC2A1 CUL4B MRRF GPC1 CPSF7 ZMPSTE24 HMGN3 AR H2BC21 MTCH1 FDXR HNRNPR UQCRQ DYNLL1 CHD4 NDUFA11 ACSF3 ILF3 NXF1 NUP37 NUCB2 SMARCB1 BMS1 PDIA6 MGAT2 TSFM CALU ABCB7 LSM12 APOH NECTIN2 RBM34 RPL7L1 PKD1 CMAS SEC13 MYEF2 NDUFA2 TOMM40 GPX8 OXA1L VAMP3 NUP43 GHITM NT5E NUMA1 TOMM5 RAP1B ALDH7A1 ID1 PDS5A RAB6C ECI2 RAB18 SEC61G ATP5PB TOMM22 ATP5MF TMEM205 KRR1 GTF2H2 SHPK EHHADH SDHA ATP1B1 PHIP DDX27 SAFB2 MRPL37 CTNNA1 LPCAT2 KGD4 GSTM1 ETFB HNRNPA2B1 TAP2 UQCR10 SEC62 TARBP1 H2BC18 PPIF BCLAF1 PES1 NEMF RRBP1 F11R STT3B RBM4 ALDH1B1 HACL2 MRPL48 ALDH4A1 RAB35 ENPP4 COMT NDUFA10 DHODH SLC25A24 RBM28 ARFGAP3 COXFA4 MIMS2 HNRNPAB MICOS10 SPCS2 HNRNPK SRRT PTRH2 LSM3 SCP2 TOP2A LMNB1 HLA-C PDP1 XRCC1 HNRNPA3 MISP MRPL44 ISCA2 PDIA5 GOLGA2 AK3 MARCKS WDHD1 ALDH6A1 TAF15 NNT NDUFB3 NIPSNAP2 IK ATP5ME NUP58 MDN1 ATP1A3 MANF MPC2 MRPS25 SF3B4 TM9SF3 NKRF NOL9 RHOA ALCAM MRPS30 GNB2 LAS1L RBM8A PVR NDUFS8 SIRT3 RBBP5 RAB10 MRPS11 MARK2 OXR1 EFTUD2 PIGT PDCD11 HMGN1 NUP153 MTHFS SF3B3 PROCR UQCRB PBRM1 SACM1L CES1 MRPS9 CHCHD1 ERBIN NDUFV1 TFAM NOMO2 TP53 MOGS RAB7A SF3A3 SF3B6 EPB41L2 THEM6 RBM17 RALB FASTKD4 TM9SF4 H4C1 NHERF2 GRN MRPS23 GNAQ SERPINH1 CDH3 NUP62 XRN2 MIX23 SEC23IP DDRGK1 AGPS EIF4A3 HSPA5 ZCCHC8 SOAT1 TMED10 MRPS35 MRPL50 STIM1 KRT80 COX6B1 SEC61A1 AACS CANX SYNGR2 HNRNPUL1 GOLT1B PRNP GAR1 LAMB3 SLC25A1 RRS1 DHRS7B S100A16 SUCLG1 EMC2 ATAD3A HNRNPM MRPL57 SRSF6 GNL2 SUPT16H TAPBP HSD17B11 NSA2 MRPL16 TMED7 PECR GOSR1 U2AF2 EEA1 NUDCD1 DDX17 ECE1 P3H1 ECH1 MOB4 ZC3H18 WDR75 SURF4 CALR SLC35B2 BOP1 HLA-E DCD AARS2 RBM3 PKP1 MAGOH UTP15 LIN7C SMPD4 HMOX2 GSTK1 CDH13 PPP1CA EBP S100A4 SDHB COX7C PLXNB2 PDHA1 KHDRBS1 DDX39A VDAC1 RPL18A SLC25A6 PRPF31 SMCHD1 KRT14 MRPL2 ME2 SEC11A CSTF2 B4GALT1 TAP1 IGFBP2 C3 ACAT1 FTSJ3 FKBP2 CYB5R1 CYC1 TACO1 TMED2 EMC1 LZTR1 TMED5 CA3 LSR LENG8 NUP160 TSPAN1 DLG1 AQP3 QSOX2 ECI1 JAGN1 SLIRP ATP5F1D NUP133 IRF2BP1 APMAP TMED1 WFS1 HDAC1 CHCHD3 SLC25A12 SUCLG2 AHNAK RAB6A SCAMP1 COIL CYB5A TRMT2A FKBP8 CDH1 VWA8 TRA2B TOMM70 COA6 MRPL21 SNRPB2 COX6C DPM1 CAV1 MPDU1 OS9 NUP107 CPD PUM3 AMBP ILF2 AK2 UBE2C RDH14 DAD1 ACIN1 ACBD3 ATAD1 CD82 FBP1 CTSH TCOF1 TIMM10 ARPIN ELAVL1 CSE1L AGPAT1 TOR1AIP2 SSRP1 ACOT9 PRDX5 NDUFS7 RBM22 SMAP1 NOP16 MYOF HSD17B12 FLOT1 TIAL1 MRPS22 TFRC FXN ABHD11 SAMM50 LAMTOR2 OAT NLN HNRNPH3 CCDC47 AKAP12 UTP20 PNPLA6 STK26 ITGA2 PRKDC PTGFRN TIMM50 ANKRD22 NDUFB6 KRT6A MRPL17 ITGB2 USP7 ZNF384 ACSS1 NONO TOMM20 UBTF CDC40 RBM25 AGR2 SNRPA1 HLA-DRA CAMK2G DOP1B PTPA MARS2 MRPL24 HAUS7 SRRM2 TPP1 SRCAP SDF2L1 TAF9B RSU1 AKAP17A KRT19 SLC25A4 PHF5A HIGD2A NCOA5 DLAT HLA-A PDS5B AP1B1 IFI16 BCAT2 MCU NOP2 RDH11 CD81 MED23 ACTA1 RRP36 TMTC3 STOML2 KIF2A FABP3 RER1 FAM162A POLDIP2 STARD9 RRP1B ABHD10 AATF STAG2 GUSB CHTOP BCL2L13 RPN2 SDC1 DHX9 C5 SLC16A3 SLC3A2 TF FAS CSNK2B PRDX3 SOD2 HSP90B1 HFE RAB23 PMPCB FBL KCTD12 ACOT8 NDUFV2 HNRNPL HIBCH TMEM230 BYSL LYAR U2SURP ABCC1 VDAC3 KRT17 CENPV LAMTOR1 GNG5 ERH WDR36 RBM39 CBX5 ERO1A DNAJC11 SLC12A6 MRPL53 ABCC4 BSG RAB11FIP1 OGDH MRPS28 DSC2 IDH2 GPD2 ITGB1 ATP6AP1 NUFIP2 APOO CTSC RETREG3 DHCR24 CNP RAD21 NCLN AIG1 MRPL13 GOLGB1 HNRNPH1 COX7A2L HADHA FH DNTTIP2 INTS12 FNDC1 DEK HSDL1 SLC35A4 GNAI3 SF3B2 ITGB4 NUDT19 SARNP RBM15 CKAP4 HDAC2 SNRPC CPOX POGZ RAB1A SPTBN1 SMU1 MYDGF CSTF1 ITGA3 RPRD1B SRSF1 NUCLEOLIN PARP1 ACTL6A ARL8B SEC22B ICAM1 BDH1 HBS1L CCAR2 TPBG H3-7 DNAJC19 RBM15B TMEM123 NFIC GALNT7 NOP9 GFM1 SRSF2 YTHDC1 NUDT5 ACOX1 DDB1 DAP3 NHP2 TIMCC ARGLU1 TRIM29 ERLIN1 GNAI1 MRPS31 MRPL39 BANF1 CHID1 CBX1 PRPF4 GM2A RAE1 NECTIN4 FLAD1 MTDH RRP1 MRPL47 NDC1 SLC25A11 RACGAP1 NDUFA12 NKIRAS2 ARL6IP1 PPIB ABCB6 EPHX2 CST3 MBOAT7 TBL2 ACADVL GALNT3 CTNNA2 ATRX FDPS PEX14 GADD45GIP1 PPIC ATP2B1 DNAJC13 ALDH2 RAC1 MRPS26 PIGU PGAM5 ALDH5A1 NDUFA8 AP2A1 TEX10 RETSAT CSMD2 MAOA STX4 KIRREL1 NOP14 C1QBP ALG2 NPM1 DDX5 ESYT1 MTPAP PRPF40A SAFB DDX54 KRT8 MARCHF5 AHSG TIMM8B TMEM43 TRIP12 MRPL41 MYO1D ATP1A1 SARS2 PTBP1 ADGRG4 PTMS UQCRH CXADR AP2S1 HSPA9 IMMT
